Gene lists read by software from the paper's tables and supplementary files (Rummagene). Names were converted to human gene symbols, whatever the organism studied; row order is not kept.

Genes (14): CCL3 CCL5 CCL26 DAPK2 CCL7 CCL21 IL5 IL4 HRH1 CX3CL1 LGALS3 CCL13 TRIB1 CCL2
Column: ALL-77-595-s010.xlsx-Eosinophil_chemotaxis-Identifier; ALL-77-595-s010.xlsx-Eosinophil_chemotaxis-gene_name
Caption: showed eosinophil chemotaxis and cytolysis pathways to be activated in COVID‐MDR (Figure 4A‐C, Table **S3**)  Table S3  Click here for additional data file

Genes (44): APOL1 TGFB1 HLA-A MAP2K1 TGFB2 GZMB PRF1 MICA MUC16 CD1A MAPK1 BSG CAP1 CLU NCR3LG1 GSDMD MICB MAP2K2 HLA-E KLRK1 GZMA BIRC5 C7 KRT6A C5 ROMO1 HRG LYZ IL15 PLA2G2A HSPA1A CD226 XIAP CD1C C9 MLKL STAT1 PLAU PLA2G4A IGF1 RIPK3 MMD HLA-G TP53
Column: ALL-77-595-s010.xlsx-Cytolysis-Identifier; ALL-77-595-s010.xlsx-Cytolysis-gene_name
Caption: showed eosinophil chemotaxis and cytolysis pathways to be activated in COVID‐MDR (Figure 4A‐C, Table **S3**)  Table S3  Click here for additional data file

Genes (45): CD274 STAMBP SIRT2 CCL13 CXCL9 IL5 TNF IL17A CCL11 KITLG CXCL11 TNFRSF9 CCL2 CCL19 CCL7 ADA CCL20 IL10 S100A12 IFNG CX3CL1 IL10RB CXCL6 GDNF SLAMF1 CCL28 CD6 IL18 HGF CCL23 CD8A CD5 CDCP1 IL6 CCL3 TNFSF14 IL7 TNFRSF11B CD40 CXCL10 VEGFA MMP10 TGFA CCL4 CST5
Column: ALL-77-595-s002.xlsx-data_for_Heatmap-Unnamed_1
Caption: patients in comparison to HC using the proximity extension assay high‐throughput proteomic platform (Table **S4**)  Table S4  Click here for additional data file

Paper: PMC8441838
